Paper: PMC9911998
Gene lists read by software from the paper's tables and supplementary files (Rummagene). Names were converted to human gene symbols, whatever the organism studied; row order is not kept.

Column: tmh-0050-0051-s01.docx-0-System_Symbol
Caption: (http://www.isbtweb.org) [1]. In addition, multiple human platelet antigens are genotyped simultaneously (online suppl. Table **S1**)  Supplementary data  Click here for additional data file
Genes (15): A4GALT, ABO, ACHE, AQP1, ART4, BCAM, CD44, CD55, CR1, FUT1, GYPC, KEL, SLC14A1, SLC29A1, SLC4A1

Column: tmh-0050-0051-s01.docx-0-Gene_s
Caption: (http://www.isbtweb.org) [1]. In addition, multiple human platelet antigens are genotyped simultaneously (online suppl. Table **S1**)  Supplementary data  Click here for additional data file
Genes (23): A4GALT, ABCB6, ABCG2, ABO, ACHE, ACKR1, AQP1, ART4, CD109, CD44, CD55, CR1, FUT3, GP1BA, GYPC, ITGA2, ITGA2B, ITGB3, KEL, SLC14A1, SLC29A1, SLC4A1, SMIM1
